Gene lists read by software from the paper's tables and supplementary files (Rummagene). Names were converted to human gene symbols, whatever the organism studied; row order is not kept.

Genes (22): ADGRF3 CAPN14 CDCA2 CPEB3 DNAL1 DRP2 IBA57 IFT88 ITGA10 LIMD1 MIGA1 MOSMO NBEAL1 OR6V1 PARD3B PHKA1 PTPRG PUS3 TMEM170B TRAPPC11 ZNF484 ZNF805
Column: v1.xml-Table_1-Gene

Genes (37): ANKRD17 BLZF1 BRWD1 C22orf39 C5AR2 CCDC181 CCDC93 CELF1 CHD2 CMTM1 CYB5B DENND1C FAM47E-STBD1 HELZ ITGA9 KCNN3 LRIG2 MBD5 MTUS1 NAV2 NOTCH1 NSD1 PPM1K REV3L RFX7 RIOX2 RTF1 SESN1 SLC2A12 SPHK2 SSH2 TECPR2 TMEM50B USP42 ZFYVE16 ZNF710 ZSCAN20
Column: v1.xml-Table_2-Gene

Genes (39): ANKRD11 APBA3 ARHGEF11 ATP6V1C2 BOLA2 BOLA2B BRD4 C2orf68 CPEB3 CRYBG3 DIP2C DLC1 ERCC6 FRMD4A GAB2 KHNYN MINK1 MMP24OS NISCH PHLDB2 PSMA5 PSMC4 RALGAPA2 RIPPLY1 SAPCD1 SDR39U1 SLC15A2 SLC9A4 SMAD2 ST3GAL6 SUFU TBC1D24 TRAK1 UFD1 USP34 ZMIZ1 ZNF555 ZNF81 ZRANB3
Column: v1.xml-Table_2-Unnamed_4

Paper: PMC4705549
